Paper: PMC2767478
Gene lists read by software from the paper's tables and supplementary files (Rummagene). Names were converted to human gene symbols, whatever the organism studied; row order is not kept.

Column: v1.xml-Table_1-Gene_Name
Genes (13): CYBB DUOX1 DUOX2 DUOXA1 DUOXA2 GAPDH LPO MUC2 MUC5AC NOX1 NOX3 NOX4 NOX5
